Paper: PMC9822106 (part 49 of 178)
Source: Rummagene, which extracts columns of genes from supplementary tables. Genes are given as human symbols even where the study used another organism, and not in the table's order.

Column: pcbi.1010761.s009.xlsx-Endo_GEMs-V5530
Genes (22): ALS2, IFI44L, SCT, AGO4, ZNF287, DNAJA4, HAVCR2, C12orf75, SORL1, TLR5, PDGFB, EPHA4, LCN2, TFR2, TMEM244, HRH2, CDH23, SMAD7, ATP8A1, CABLES2, RIPK3, TSPYL2

Column: pcbi.1010761.s009.xlsx-Endo_GEMs-V5531
Genes (25): ADAP2, BLM, SMPD3, PAQR6, PIGM, NPW, OXNAD1, P2RY11, NIBAN3, AOAH, PDCD1, ZNF567, C1QTNF3, DSP, CAPN12, MFAP4, H1-3, TMEM144, IL17RA, PAXIP1, TYROBP, NCCRP1, TYMP, TMEM191B, TNFSF8

Column: pcbi.1010761.s009.xlsx-Endo_GEMs-V5532
Genes (17): LRRC15, MKI67, GSTP1, PLAGL2, CCDC141, NIBAN3, HRH2, TMOD1, STAT4, YPEL4, FABP3, SULT1B1, TNFRSF1B, KRT6A, SSBP2, KREMEN2, SOX9

Column: pcbi.1010761.s009.xlsx-Endo_GEMs-V5533
Genes (25): VAMP1, PAQR6, ZNF48, IL10RA, NBPF20, ACTC1, GEM, PGPEP1, LTB, EPHA4, CWF19L1, MEI1, CYP24A1, AREG, ARHGAP19, PTGDR, SH2D1A, ZNF557, MAOB, NTS, NCF2, GPR171, C16orf54, FDXACB1, GTF2H2C

Column: pcbi.1010761.s009.xlsx-Endo_GEMs-V5534
Genes (26): TFEC, CEP128, SLC16A6, ZNF441, RRAD, C11orf21, SLAIN1, CP, ZNF707, P2RX7, CST7, ITGB8, ZNF703, AQP9, TNNT1, CST6, MSLN, FCER1G, BAHD1, SPSB2, PIF1, CST1, TNFRSF1B, C1QC, CAPN12, RBP7

Column: pcbi.1010761.s009.xlsx-Endo_GEMs-V5535
Genes (18): ZNF461, MYBL1, PIP5K1B, NEK5, PARP16, ATP1A3, HPGD, HIGD1B, UCN, KYAT1, SMIM1, CBX7, PCED1B, HAL, FGD3, NINJ2, WFDC1, GKAP1

Column: pcbi.1010761.s009.xlsx-Endo_GEMs-V5536
Genes (21): RHEX, ZNF879, QPCT, CHI3L1, LMOD3, CXCL14, KLRK1, IQCN, XCL2, ZFP82, SLC2A1, ZNF41, TMEM273, STEAP2, THBS4, ENHO, UTY, DTHD1, DSC3, GARIN2, NOMO1

Column: pcbi.1010761.s009.xlsx-Endo_GEMs-V5537
Genes (23): SLX1A, ZNF525, RMDN2, OTOA, STS, NTRK2, GNG7, ISG15, OTUD7A, LIM2, TTN, KIAA1958, RIC3, JAM2, NR2F1, KYNU, RTKN2, ASCL2, ZNF778, MMP7, OCLN, SMIM1, ASB1

Column: pcbi.1010761.s009.xlsx-Endo_GEMs-V5538
Genes (23): C2, TXNIP, CPM, DSC3, WNT5A, RUNX3, DTHD1, ZNF316, SLC25A35, APOBEC3A, DOCK10, HOPX, SRGAP3, GSE1, ZNF180, DKK3, SLC60A2, CDC20, CHN2, CD33, IKZF3, ZBTB16, SEMA3C

Column: pcbi.1010761.s009.xlsx-Endo_GEMs-V5539
Genes (27): COCH, IQCN, RBP5, FAM78A, ACKR1, ARHGAP24, ACSM3, RBL1, TACSTD2, FBLN2, SOX17, GRK3, CX3CR1, NCCRP1, SOCS1, SERP2, CRISPLD2, LY6D, SYNGAP1, KRT23, ZNF316, CYTH3, HSPB8, WDFY4, CLEC4E, GPR132, WIPF3

Column: pcbi.1010761.s009.xlsx-Endo_GEMs-V5540
Genes (25): CALML3, ADGRL2, DLEU7, KLHL6, ZNF821, C5AR2, SEMA3A, MGST1, SEMA3C, ARHGEF26, VEGFA, HARBI1, KLHDC7B, UBAP1L, LILRA4, KLRF1, FAM169A, MZB1, DNASE1L3, LGALS7B, MMP17, PTGDR, CEP128, KANSL1L, TTC22

Column: pcbi.1010761.s009.xlsx-Endo_GEMs-V5541
Genes (18): DAPP1, FAM24B, NRL, CST7, ZNF583, NPIPB15, SGSH, PPIAL4G, PKIB, PTCH1, CCL19, SMPDL3A, BIRC5, ACKR4, CXCR6, MT1M, KCNN4, ERCC6

Column: pcbi.1010761.s009.xlsx-Endo_GEMs-V5542
Genes (24): ABTB3, KRT4, CSF2RA, P2RY13, ERCC6, BCAT1, MT1F, TMEM200A, RASSF2, HFE, CNFN, CD24, ACRBP, C2CD3, ACE, CMPK2, ANKMY1, CTC1, BCL11A, ADAP1, TNFSF15, IFNG, BCAS4, MYOM2

Column: pcbi.1010761.s009.xlsx-Endo_GEMs-V5543
Genes (21): ZNF320, FABP4, CPVL, ASPM, MACIR, FCGR2A, TTN, GK, GARIN2, GFI1, LAMB3, PRKCB, FGL2, LYG2, MS4A4A, CYSRT1, SLC9B1, ZCCHC18, SOBP, NLRP12, SH2D1A

Column: pcbi.1010761.s009.xlsx-Endo_GEMs-V5544
Genes (24): GPBAR1, IL12RB1, TDO2, GLIPR2, HIGD1B, SLC45A3, EIF5A2, SST, ASNS, RRAD, FGFBP1, ALDH5A1, S100A4, PLK1, LILRA4, ZNF787, MMP23B, LRRC75A, MS4A7, BTK, TGFA, MAGIX, FMO4, LAIR2

Column: pcbi.1010761.s009.xlsx-Endo_GEMs-V5545
Genes (24): OPRL1, MUCL1, ZNF296, CA2, CTLA4, MEI1, BLNK, XYLT1, CACNB1, KLRB1, TMT1A, CYSLTR2, POSTN, ZBED4, MS4A4A, ZNF417, GCSAM, LIN37, KCNE1, CTSG, EID3, GABPB2, CD68, SORT1

Column: pcbi.1010761.s009.xlsx-Endo_GEMs-V5546
Genes (23): MS4A6A, ZSCAN12, SERF1A, LRRC25, TAB3, HMGB2, IGSF6, CALML5, PRKCB, CD1C, GJB6, CAMK4, PBX4, NBPF14, VNN1, PRDM8, TXK, SYNGAP1, ATP1B1, ZSWIM1, FIBIN, ZNF703, CD36

Column: pcbi.1010761.s009.xlsx-Endo_GEMs-V5547
Genes (23): ICOSLG, ADIRF, GGT1, LRRC17, NLRC4, CRABP2, OSBPL11, FXYD1, QPCT, ZNF117, SAMTOR, ULK1, TFEC, CES1, EHBP1L1, FCRLB, SULT1B1, TNFAIP6, PTMA, COL12A1, CTSV, KLHL6, KCNE1

Column: pcbi.1010761.s009.xlsx-Endo_GEMs-V5548
Genes (25): DNAAF1, HGF, PCDH9, S100A12, LRRC17, NEU3, LY9, INTS6L, SERPINA1, HIGD1B, GPD1L, FCN1, IL22, CLDND2, SLC2A1, ZNF699, PM20D2, ACADSB, CD40LG, KRT86, C1QA, SPINT2, TMT1A, ZNF48, ABI3BP

Column: pcbi.1010761.s009.xlsx-Endo_GEMs-V5549
Genes (26): ARHGEF26, RASGRP1, BTBD9, MAP3K5, PDGFRB, MATK, C19orf33, DSC3, ZNF573, COL7A1, PLEKHH2, CHN2, TLR2, TSPAN7, RGCC, PCNX2, ASB1, TCEANC2, AP1S3, PLEKHF2, LRRK2, MS4A6A, PPP1R3F, FCGR3A, PLAGL2, MZB1

Column: pcbi.1010761.s009.xlsx-Endo_GEMs-V5550
Genes (22): LAIR2, RAB27B, IGSF22, PRRT2, RLN2, MARCO, LGALS7B, ZIK1, ALDH5A1, NR4A3, LAX1, ALDOC, KIF21A, SPMIP4, CSF1, PRICKLE4, CSTA, P2RY10, CLEC4A, KLHL6, CD160, CLEC5A

Column: pcbi.1010761.s009.xlsx-Endo_GEMs-V5551
Genes (26): SPRR2B, SFN, DEGS2, KYNU, SPRR2D, TACC3, MFAP5, PLXNC1, P2RX7, C2, EPCIP, NAP1L5, NAIP, PRRX1, MFAP2, FZD10, CATSPER1, SCYL3, KCNK12, MAP4K2, MT1F, PIF1, STAG3, DNAH1, LGALS3, ADAMTS2

Column: pcbi.1010761.s009.xlsx-Endo_GEMs-V5552
Genes (24): ZNF764, CD300LF, MCF2L2, MPP7, SLC25A45, PLAC8, HBA1, ECHDC2, IL1B, MITF, LEF1, CLNK, NEU3, ST3GAL5, DENND1C, CDH6, TGFBRAP1, IGIP, MMP10, SST, SYNGAP1, KRT14, ASPN, KRT6C

Column: pcbi.1010761.s009.xlsx-Endo_GEMs-V5553
Genes (26): ITGB8, SAA1, JHY, TXK, PCDH1, PRELP, ZNF100, SNX30, IFIT2, COL5A1, PTGS2, PF4, NUDT17, ATP1B1, MME, ZNF74, AP1S3, CTSB, PSD4, B3GNT7, DOP1B, PIEZO2, KLRD1, LETM2, HBA2, C5orf22

Column: pcbi.1010761.s009.xlsx-Endo_GEMs-V5554
Genes (24): WHRN, GPR171, EPS8, KCNMA1, STK26, CENPV, QTMAN, PI16, GNA15, LGALS7, KLK1, GAS1, INO80B, AGAP6, IL2, PPM1N, CXADR, LY6D, ZNF117, CD1E, MPV17L, CCL3L3, ZCCHC24, PMEPA1

Column: pcbi.1010761.s009.xlsx-Endo_GEMs-V5555
Genes (20): EPB41L3, PLEKHG3, ZZEF1, ANXA3, HCAR2, ZNF74, ZNF669, PRAM1, APOBEC3G, TMT1A, COXFA4L2, GHRL, GJB2, NBPF20, RUNX3, SPN, ADAMDEC1, MTHFSD, XYLT1, GZMK

Column: pcbi.1010761.s009.xlsx-Endo_GEMs-V5556
Genes (18): COL13A1, TNNC1, BNC2, MPZL3, SLA2, KICS2, ENPEP, SYK, IDNK, ZGLP1, USF1, SERAC1, NHLRC4, CD200R1, FAM25A, HSPA2, MORC3, PLCL1

Column: pcbi.1010761.s009.xlsx-Endo_GEMs-V5557
Genes (20): FCN1, MUC1, OTULINL, PRRT2, MMP23B, RASSF2, CCNA2, HHAT, SLC16A11, XYLT2, CRCT1, FCGR3A, ALOX5AP, SDR42E2, SERPINB3, SPI1, HSF4, EDN2, MITF, YJEFN3

Column: pcbi.1010761.s009.xlsx-Endo_GEMs-V5558
Genes (25): CCL11, AARSD1, OVOL1, EEIG1, ZNF683, PRELP, ITM2C, ZNF784, PCSK1N, FCGR2B, FOLR2, SLC11A1, TIMD4, CMTM4, ESM1, LGALS7, IKZF2, CD36, MPP7, ZBP1, ARHGEF26, MAP1LC3B2, MSLN, CD5, FSD1

Column: pcbi.1010761.s009.xlsx-Endo_GEMs-V5559
Genes (22): IL2RB, ENC1, SLC14A1, GPRIN3, EMB, CD79A, APOA1, PTN, GPR171, RAMP3, FAM169A, KRT15, FRMD3, FRZB, CD209, CCL8, SEL1L3, SHTN1, TRIM58, RAB11FIP4, COX4I2, PLEKHN1

Column: pcbi.1010761.s009.xlsx-Endo_GEMs-V5560
Genes (23): CCDC57, DUOX1, PTGS1, COXFA4L2, JAML, DERL3, TGM1, HPGD, PI16, NAP1L2, TNFRSF4, CLEC4E, TTC21A, CRYAB, LST1, SPINT1, GK, LY75, FCN1, DNASE1L3, RNASE2, CHIC1, DEFB4A

Column: pcbi.1010761.s009.xlsx-Endo_GEMs-V5561
Genes (21): SULF1, CTLA4, LY86, FDCSP, IL9R, L3MBTL4, RHOV, PPM1N, MAP4K2, DPF3, ZNF773, PPIAL4G, FEM1C, PCBP3, ZNF280B, ERAP1, PTPRS, CFD, SPSB2, TWIST2, TNFRSF10A

Column: pcbi.1010761.s009.xlsx-Endo_GEMs-V5562
Genes (22): LILRB3, HSF4, CCDC102B, AOC1, PRELP, AFF3, TMPRSS11A, CEP126, KLRG1, ZFYVE28, RUNX2, ZNF280C, MUCL1, CAPG, GSDMB, KRTDAP, HCK, MMP7, CENPF, SEMA3C, CD160, LDLR

Column: pcbi.1010761.s009.xlsx-Endo_GEMs-V5563
Genes (23): DTX3, DEFB1, TNFSF8, FMO4, GPR35, EFNA5, PRSS27, TRIM14, CNNM2, PCDH9, ADGRL2, COL6A3, TAS2R4, SPON1, AIF1, ZXDA, DAPP1, TPD52, STAM2, SHTN1, NCF4, ENPEP, HACD4

Column: pcbi.1010761.s009.xlsx-Endo_GEMs-V5564
Genes (22): MMS22L, CENPF, ZNF25, E2F5, UTF1, FXYD6, ZBTB16, PTPRS, DNAJC27, MSLN, HASPIN, ANKS1B, HP, CD300A, ZNF432, TMPRSS6, TSGA10, P2RX7, CHI3L2, GPAT3, RGS18, SYT5

Column: pcbi.1010761.s009.xlsx-Endo_GEMs-V5565
Genes (20): LTF, ZNF816, PDZD4, ADAM12, SHTN1, MBNL3, OMD, CEACAM4, IFNG, CD8A, TYROBP, RGL4, PDE6G, TRAPPC14, H4C8, ZNF18, TSPAN32, OLIG1, ZNF518B, IL21R

Column: pcbi.1010761.s009.xlsx-Endo_GEMs-V5566
Genes (24): FMO4, CENPM, CD86, SOCS7, H2AC25, RLN2, GASK1B, INHBA, NRL, ZGLP1, DRC2, KLRF1, CXADR, ZHX2, SAMD4A, ZNF707, ARAP2, CLDN11, DUOXA2, OLFM2, SEC31B, CCL3, CCL17, MLC1

Column: pcbi.1010761.s009.xlsx-Endo_GEMs-V5567
Genes (22): AHCYL2, NPIPB4, CA13, TIRAP, SPN, ZXDA, EVI5L, ZNF675, ADH7, PRDM15, CD8A, MT1E, ACBD4, PRKCQ, USP21, FCHO1, SGIP1, SPI1, PCNX2, SAMD3, BIRC5, NRL

Column: pcbi.1010761.s009.xlsx-Endo_GEMs-V5568
Genes (24): REM2, PDGFRL, MSR1, MYOM2, CCRL2, ATF3, CACNA2D3, C1orf162, CD24, GPD1L, CST7, LIM2, ZNF8, INTS6L, DIRAS3, C1QTNF3, TMEM191C, TSPAN32, UCN, PATL2, CEP128, GK, SNX18, ITPRIPL1

Column: pcbi.1010761.s009.xlsx-Endo_GEMs-V5569
Genes (22): TRIB3, DTHD1, SCML4, OSM, LMTK2, CENPL, NECTIN4, SELL, HSPB8, TXNDC16, AKNA, SCG5, HSP90AA1, ICOS, FCER1G, MMP25, SULT1A3, HIP1R, KLRD1, ZNF345, ZNF799, CA9

Column: pcbi.1010761.s009.xlsx-Endo_GEMs-V5570
Genes (23): HERC3, PLAGL2, UCHL1, STEAP2, KCNK6, LILRA2, HSPA1L, NMUR1, RGS4, GPD1L, RASGRP1, PABPC1L, CEP128, APOBR, CCSAP, CAPN12, SAT1, ABAT, DMGDH, PTPRJ, S100A12, MB, CRCT1

Column: pcbi.1010761.s009.xlsx-Endo_GEMs-V5571
Genes (21): PYHIN1, SLC6A14, ASPM, ANKMY1, LRRC37A2, CYYR1, ENPEP, AMPD3, MEOX1, PARP15, RASA4, CPNE7, HAS1, NOTCH2, ZNF101, ZNF571, S100P, STEAP2, ZNF124, SLA, FCHO1

Column: pcbi.1010761.s009.xlsx-Endo_GEMs-V5572
Genes (23): TNFRSF17, MITF, DYNLT2, KRT75, CD22, ZNF319, PLEK, PRSS8, AKR1C1, TREM1, DEGS2, CLDN7, MAP3K5, CD27, KLRC4, COL5A2, NRP1, NCAM1, VSIG1, CCR6, SLX1A, NRL, FCMR

Column: pcbi.1010761.s009.xlsx-Endo_GEMs-V5573
Genes (18): CALML3, DGKD, KCTD21, KRT81, PSTPIP2, CDAN1, LYNX1, DSC2, COCH, SPI1, IDNK, TMOD1, PDGFRB, ENC1, ZNF546, SLC18A2, LIMK1, IL33R

Column: pcbi.1010761.s009.xlsx-Endo_GEMs-V5574
Genes (17): SYT15, ZNF554, KBTBD8, MORN3, JCHAIN, ZBTB32, KRTDAP, PAK1, DRAXIN, TDO2, C11orf96, ACTR3B, ADH7, ZNF253, H4C8, FAM78A, S100A12

Column: pcbi.1010761.s009.xlsx-Endo_GEMs-V5575
Genes (25): LGALS3, DNHD1, NAIF1, SLC40A1, LRP1, ADHFE1, DUOX2, TFF3, HBB, MILR1, ESM1, OMA1, TAS2R4, SPRR2F, TTN, G0S2, GOLGA7B, NBPF10, ZNF317, ITK, APOBEC3C, IL33, NCF4, ZNF552, CEP250

Column: pcbi.1010761.s009.xlsx-Endo_GEMs-V5576
Genes (25): MZB1, PRKAR2B, SERPINB7, SFRP4, SIDT1, CXCL13, NEK5, QPCT, ATXN7L2, BGN, EPS8, SPRR1B, ACTL8, SLC11A1, LMTK1, BIRC5, CD247, NUP210, FCRL6, NELL2, ATP1A3, RBL1, ABCB1, FHL1, TNFRSF11B

Column: pcbi.1010761.s009.xlsx-Endo_GEMs-V5577
Genes (19): TBXAS1, ZNF527, IL36G, TMEM40, MAP4K2, ZSCAN16, HAS2, ASPN, GAS1, SELP, STEAP1, RHCG, PHF8, IL7R, APCDD1, COL5A1, GATD3, OLFML3, NEFL

Column: pcbi.1010761.s009.xlsx-Endo_GEMs-V5578
Genes (21): SOX2, AGMAT, CCDC141, BEND7, CD160, SGSM1, GRHL1, GAB3, PRICKLE4, KIF21B, AK5, SLC1A7, GCNT4, ANGPT2, FGFBP1, PIK3R5, CD300C, DIRAS3, MYL11, SLC25A45, GRAMD1B

Column: pcbi.1010761.s009.xlsx-Endo_GEMs-V5579
Genes (22): FGF4, TFPI2, FGD3, ZNF398, TNFRSF13B, IL13RA2, SDR42E2, MYO7A, STEAP1, BICC1, HACD4, ZNF329, SMAD7, CLEC4A, SPIN4, FCER1A, CD300C, CCL28, MMP19, VAMP1, PILRA, GRK3

Column: pcbi.1010761.s009.xlsx-Endo_GEMs-V5580
Genes (23): AGMAT, VNN2, TNFSF14, IL18R1, SLC7A5, HAL, NEFL, CLEC5A, S100A11, LGALS2, IFITM1, ZFAND4, IRF5, CENPM, ZNF296, QPCT, SYNGR1, RNF144B, LASP1NB, ZC2HC1C, PDGFRB, CD248, LMOD3

Column: pcbi.1010761.s009.xlsx-Endo_GEMs-V5581
Genes (20): LAIR2, MARCO, TMEM158, HBA1, KCNQ1, RGS9, IVL, KLF8, PDE3B, THEMIS, KCNJ8, ZNF564, TMPRSS6, KIR3DL1, SESN2, LBH, CYSLTR1, JAKMIP2, PITX1, TPSAB1

Column: pcbi.1010761.s009.xlsx-Endo_GEMs-V5582
Genes (23): FCMR, PARD6A, ADCY7, NCF2, NBPF14, PIK3R5, HASPIN, EGR2, SORBS2, ANKRD35, DEFB1, CXCL17, MCEMP1, FCAR, ANPEP, ADTRP, FAM3D, MCAM, TRANK1, SPRR2B, VAV3, APLN, GJA4

Column: pcbi.1010761.s009.xlsx-Endo_GEMs-V5583
Genes (22): ADGRG1, SBSN, RETN, MCOLN2, DSG3, IDNK, BICC1, MAGIX, PTGES, INTS6L, SOX2, LY6D, SRGN, IGLL5, C5AR1, PTCRA, CLDN10, ADGRF1, TC2N, MSLN, COL1A1, ICOSLG

Column: pcbi.1010761.s009.xlsx-Endo_GEMs-V5584
Genes (21): GPR27, SMIM5, LILRA1, SLAMF1, NCCRP1, BICDL1, SOBP, C1QTNF3, ZNF222, TNFSF4, VNN2, SMARCD3, EEIG2, SCGB1A1, WFDC1, CD180, MACC1, GNLY, KRT6C, TMPRSS2, MRGPRF

Column: pcbi.1010761.s009.xlsx-Endo_GEMs-V5585
Genes (25): STS, IRAG1, OASL, CD180, SERPINB3, FGD4, EHF, RUBCNL, SPIB, MAPK8IP3, NEFL, CD22, VSIG1, NOTCH2, NBPF10, MTFP1, DOP1B, CARNMT1, SHD, ZNF461, PKHD1L1, ADTRP, ATP8A1, RPS27, FGF7

Column: pcbi.1010761.s009.xlsx-Endo_GEMs-V5586
Genes (25): USP51, USP9Y, PLA2G7, ZNF808, HSD11B1, GNLY, MMP10, SLAMF7, LAT2, DMGDH, JCHAIN, PTGDS, HFE, STEAP1, CEBPA, POU3F1, FST, PLB1, KIR2DL3, RAB27B, CLEC7A, KLRG1, CD2, C3, GAB2

Column: pcbi.1010761.s009.xlsx-Endo_GEMs-V5587
Genes (19): LRCOL1, TDRD9, TNFRSF10A, FAM53B, CENPV, ZFAT, TPD52, CCDC184, SERPINB4, MMP10, SEMA3B, DTX3, NEXN, PDE6B, GZMK, PROB1, CD72, BASP1, GPX1

Column: pcbi.1010761.s009.xlsx-Endo_GEMs-V5588
Genes (26): ARL17B, GPRIN3, APOBR, DSG3, TNFSF4, ANKRD55, SLC11A1, FCRL5, LIPH, CD24, CEBPA, SPON1, FCHO1, DOCK5, P2RX5, FBN2, CCDC136, CENPM, CHML, KCNE1, EAF2, GDPGP1, P2RX7, AXIN1, WHRN, RTN1

Column: pcbi.1010761.s009.xlsx-Endo_GEMs-V5589
Genes (23): TMEM191B, KRT13, IVL, GLT1D1, ZKSCAN2, NOTCH3, HGF, SERPINB7, ICAM1, TDO2, CA9, NPC2, HIGD1B, TRANK1, PRSS57, ZNF628, KCNE3, RNF157, LFNG, SMIM5, PLEKHF2, PNMA5, STX11

Column: pcbi.1010761.s009.xlsx-Endo_GEMs-V5590
Genes (22): SLITRK4, ADAP1, ZBTB18, CA2, RINL, CD300A, SAP25, PDCD1, C19orf47, CD300C, ATXN7L1, DZIP3, DAPL1, CACNA2D3, RGL4, CXCL6, ZKSCAN2, PIK3CD, CCL4L2, HOPX, DHFR2, RBP7

Column: pcbi.1010761.s009.xlsx-Endo_GEMs-V5591
Genes (22): PIGR, RABGEF1, PLA2G2A, TMEM156, TCEANC, FUT7, ARMC7, COL7A1, SLC27A2, PNOC, PIK3CG, ZBTB48, SLCO4A1, CD79B, IFI27, SLAMF1, DPF3, DIRAS3, DKK1, NSUN3, ZNF641, DMGDH

Column: pcbi.1010761.s009.xlsx-Endo_GEMs-V5592
Genes (21): TF, EDN2, IFITM10, LYG2, SLAMF7, H3C10, DTHD1, IL10, CCSAP, ASPM, ZBP1, GRAMD1B, KIF21A, GZMA, RIPOR2, NCCRP1, ITGB8, CLDN14, KANSL1L, SLC24A4, TMEM154

Column: pcbi.1010761.s009.xlsx-Endo_GEMs-V5593
Genes (23): ABHD14A, CTSW, PPP1R14A, KLHL15, SDR16C5, ISLR, CCL13, KCNN4, C1QB, CD180, EOMES, HS3ST3B1, GPR84, SLC36A1, VSTM1, MPP7, ZNF654, CCL11, RAMP1, FXYD6, PCNX2, ZXDA, ADGRE2

Column: pcbi.1010761.s009.xlsx-Endo_GEMs-V5594
Genes (24): FZD10, NTRK2, STEAP1, ACE, SPON2, DOCK2, MYL11, SMIM5, DOCK11, QTMAN, BCDIN3D, COL14A1, CEP250, PPP1R14A, ZFP82, GNA15, ZNF155, ARRDC4, SLN, BCO2, PLAC8, ZNF813, TLR1, SYNGR1

Column: pcbi.1010761.s009.xlsx-Endo_GEMs-V5595
Genes (24): LCE3D, PTHLH, TKTL1, SLA2, KIR3DL1, NQO1, MPV17L, PRICKLE4, PADI4, NRF1, USP9Y, CYBRD1, SHISAL2A, MMP23B, DTHD1, MS4A6A, PTCH2, HCK, GDPD1, NRP1, MME, SPATA2L, HPGD, ZNF527

Column: pcbi.1010761.s009.xlsx-Endo_GEMs-V5596
Genes (22): MZB1, ADAMTS2, CYB561D1, XCL2, C2CD2L, DKK1, ZNF92, PHLPP2, KCNQ1, MCAM, GJB2, ACTG2, PLEKHA2, OTUD3, KCNA3, NEXN, ZNF510, PRR5L, SCN9A, GATA3, MICAL3, ANXA3

Column: pcbi.1010761.s009.xlsx-Endo_GEMs-V5597
Genes (21): SYNM, TMT1A, LRRC2, PCDH1, ARMC2, CCL4L2, AP4E1, GM2A, STAG3, CENPF, SLC18A2, NPIPB4, SLCO2A1, CXCL6, KIAA1958, KRT17, MAGEE1, JHY, SDR42E2, TSPAN1, CIDEB

Column: pcbi.1010761.s009.xlsx-Endo_GEMs-V5598
Genes (24): GZMB, DOCK5, SAA2, OVOL1, FOLR3, KIR2DL1, PTGER4, DRAXIN, PTPRJ, UCN, DUOXA2, SPINK6, SMIM43, SGIP1, COLEC12, IL10, ZNF502, MR1, IL2RA, TNFRSF1B, FCGR1A, HAMP, SLA, LRRC17

Column: pcbi.1010761.s009.xlsx-Endo_GEMs-V5599
Genes (22): IRF5, CSF3, FIG4, ERCC6, SLC2A11, RPS27, PIP5K1B, GDF10, TMEM144, TNFRSF18, MS4A2, KCNJ2, UPK1B, TCP11L2, CX3CR1, KLRF1, NFE2, STAM2, CST1, IL21R, CMTM2, SPP1

Column: pcbi.1010761.s009.xlsx-Endo_GEMs-V5600
Genes (27): SDC2, FCRL1, C1QA, SLC22A15, JAML, LAMP5, ANK3, MSMB, NUP210, CIMIP2B, SPI1, TYROBP, DHRS3, PLXDC1, SPON2, GREM1, NCF2, CTSV, ZNF484, ITGAX, KBTBD3, TREM1, MME, ALDH3A1, CD79A, RIPOR2, PSD4

Column: pcbi.1010761.s009.xlsx-Endo_GEMs-V5601
Genes (25): PPP1R14A, CCR7, CYP1B1, PABPC1L, CXCL12, ZKSCAN2, ZNF155, LETM2, VMO1, TNNT1, ACTC1, MAL, FABP3, COXFA4L2, STEAP4, RGS4, CA13, ALDH3B1, TMCC3, ZNF143, PRDM15, H2BC11, CD79A, SELP, NBPF12

Column: pcbi.1010761.s009.xlsx-Endo_GEMs-V5602
Genes (23): TMEM200A, ZIK1, ZNF420, E2F5, C12orf42, FANCB, TMEM170B, PITPNM2, PTGS2, LRRK2, CCL17, AFF3, ALDH3A1, NOD2, PRKAR2B, ZNF669, IKZF2, ODAD3, S100Z, CTSC, PHLPP2, B3GNT7, CPNE7

Column: pcbi.1010761.s009.xlsx-Endo_GEMs-V5603
Genes (24): LILRB2, CCN5, PRDM1, OLIG1, BCL6, PLK1, CRCT1, CRKL, ARHGAP24, TCAP, FMOD, CD52, VWA5A, PROK2, TNNT3, ASPN, CYB5D1, FBXO41, CMTM2, CYYR1, ZSCAN16, TFF3, CSF3R, PTGER4

Column: pcbi.1010761.s009.xlsx-Endo_GEMs-V5604
Genes (23): ASS1, DAPL1, MPZ, LRP3, DIO2, SFN, CCL28, CD36, TTN, KCNG1, PLEKHA2, ZNF589, GZMK, PCNX2, LRRC37A2, PLCB2, KLRK1, IL1A, DENND1C, KIF19, LIMS2, PITPNM2, KIF5C

Column: pcbi.1010761.s009.xlsx-Endo_GEMs-V5605
Genes (16): GZMH, NECTIN4, PLCL1, FTL, ENPP4, SLX4, FAM162B, DOP1B, C2orf42, IL26, ZNF571, LAIR2, SUSD1, IL2RB, CAPN3, RDH5

Column: pcbi.1010761.s009.xlsx-Endo_GEMs-V5606
Genes (20): ECM2, SMPD3, EMCN, MYCL, IRAG1, MAL2, NTS, LRRK2, CLDN1, ATP6V1E2, SLAIN1, H2BC15, EHF, CD180, KRT78, FCRL3, USP51, MFAP4, EOMES, S100A14

Column: pcbi.1010761.s009.xlsx-Endo_GEMs-V5607
Genes (19): DUOX2, H4C8, COL10A1, HMGB2, AGR2, PTAFR, CXCL1, DIRAS3, SLFN12L, CYSLTR1, AKR1C1, FXYD3, H1-4, CATSPER1, SLC25A42, KCNE3, CCDC97, RNF157, EPCAM

Column: pcbi.1010761.s009.xlsx-Endo_GEMs-V5608
Genes (21): CP, ANKRD35, GTSF1, C19orf47, MFAP4, NBPF10, EID3, DRC12, BATF, MMP19, MMP23B, ADM5, EIF5A2, IGSF6, MZB1, VSTM1, PLA2G7, SLAMF9, GRAP2, PHLDB3, TMEM176B

Column: pcbi.1010761.s009.xlsx-Endo_GEMs-V5609
Genes (21): PYHIN1, NATD1, CISH, MORN3, CD300E, TWIST2, E2F5, VSTM1, AP3S2, HIP1R, CTSB, OLFM2, SLC7A5, SIGLEC14, FCER1G, AMY2B, LRRK2, APOL1, DEFB4A, KLRK1, TPD52

Column: pcbi.1010761.s009.xlsx-Endo_GEMs-V5610
Genes (26): MYB, LAT2, ZBP1, TMEM176A, CMKLR1, PROK2, E2F5, CCL8, MYL1, ITGAM, TAF4, ZNF683, OGFRL1, PELI3, IL36G, UBASH3B, NBPF20, A2ML1, CXCR2, HIRA, EPHA1, SAMSN1, TTC16, SEMA3A, HIGD1B, CD96

Column: pcbi.1010761.s009.xlsx-Endo_GEMs-V5611
Genes (22): MS4A1, IVL, PRG4, MMRN2, NEU3, CSTA, IL33R, GEM, EGR2, BCAS4, GZMK, SMIM22, C1QC, SESN2, TNFRSF11B, CXADR, KCNQ1, FCMR, ISLR, SLC16A10, TRMT10B, RAP1GAP2

Column: pcbi.1010761.s009.xlsx-Endo_GEMs-V5612
Genes (24): TMEM176B, KRT5, PPP1R3F, TRABD2A, SMAD7, CEACAM6, PPIAL4G, TBXAS1, NFAM1, IL2, ACSL1, SPINT1, SLX1A, ZNF669, PRSS57, DKK1, CCL22, TAS2R4, NR4A3, S1PR5, MROH8, POU2F2, DNHD1, TNNI2

Column: pcbi.1010761.s009.xlsx-Endo_GEMs-V5613
Genes (23): ABCD2, DNHD1, MAP9, FTH1, ZBP1, SHTN1, TNFRSF13B, LRRC17, TMEM229B, KLHL26, ARRDC5, GPR82, C5AR2, MT1M, PLCH2, EDEM1, TMEM176B, CYB561D1, CD2, SPMIP8, PLCL2, MEFV, KRT75

Column: pcbi.1010761.s009.xlsx-Endo_GEMs-V5614
Genes (26): C1QB, DRC2, MMRN1, GASK1B, STK26, ZNF80, PRSS57, SAT1, LMTK1, CLDN4, ADAMTS2, LIF, CLDN7, CAMK4, PRSS22, EMB, ADGRE1, C1QTNF3, HUS1B, WDR7, KLRF1, KRT80, ERMAP, CENPF, SERPINE2, ENPEP

Column: pcbi.1010761.s009.xlsx-Endo_GEMs-V5615
Genes (23): LAMP5, KLHDC7B, TNNC1, KRT75, LRRC69, FAP, TFPI2, NINJ2, ABHD15, MS4A1, IL1RN, RBKS, TBC1D14, KRT17, EOMES, SLC22A15, RUNX1T1, KCNJ2, CATSPER1, DTHD1, ANO9, ALDH1A3, HRH2

Column: pcbi.1010761.s009.xlsx-Endo_GEMs-V5616
Genes (24): ADAMTS2, ZNF461, ZNF296, CPA3, CD248, DGCR6, OSGEPL1, SLC9A9, ZNF329, ASGR2, PRRX1, PERP, CXCL9, IGFBP2, TTC9, ANKRD22, MCTP2, EGFL6, C1orf54, NLRP3, RPL23A, FMO4, ADAMDEC1, PLAC8

Column: pcbi.1010761.s009.xlsx-Endo_GEMs-V5617
Genes (20): MORN3, HACD4, KLHL15, ZC3H6, SYT15, PTGER4, ARHGAP11B, PIGR, PTN, CD68, HSD11B1, MYL11, BASP1, GK, PDE6B, ASB7, ZBED2, FCRL6, IL6, TDO2

Column: pcbi.1010761.s009.xlsx-Endo_GEMs-V5618
Genes (24): FAXDC2, AMTN, CYTH3, NPIPB4, AXL, NPIPA1, UTS2, KIF5C, SLC18A2, PTGER4, SORT1, SP140, HAS1, FTH1, CD160, GPR55, NCR1, ELN, TCEANC2, TRIM46, LOXL2, AKAP5, ANXA3, EFNA5

Column: pcbi.1010761.s009.xlsx-Endo_GEMs-V5619
Genes (22): SLC22A15, CKM, KLRD1, G0S2, SPRR2G, TMEM191C, CARNS1, TMLHE, CXorf65, HCAR3, THBS2, DAPP1, MAGIX, TENT5A, SYT15, PROB1, TMEM182, CD6, MUCL1, TFPI2, ASB2, ZNF665

Column: pcbi.1010761.s009.xlsx-Endo_GEMs-V5620
Genes (21): PKHD1L1, SORT1, ZNF518B, AFF3, ARHGAP24, LIN7A, DEFB1, KIR2DL1, BCAT1, AHCYL2, RHCG, IL36RN, SSX2IP, ZNF92, KLRB1, IGFL2, SHTN1, LRRC17, F8, RRAGD, ZNF571

Column: pcbi.1010761.s009.xlsx-Endo_GEMs-V5621
Genes (21): SORBS2, H4C5, FCER1G, SLC2A11, EHF, NBPF14, PAGE2, CEACAM4, ODAPH, KLHDC1, SLC16A6, SIGLEC10, NTNG2, BCAS1, MAL, LTB, FANCB, KLRK1, FCRL6, H2BC15, CEACAM21

Column: pcbi.1010761.s009.xlsx-Endo_GEMs-V5622
Genes (19): UBXN2B, FDCSP, MSMB, HIGD1B, NCF1, HS3ST3B1, STEAP2, CD79B, NCR1, PYHIN1, PLAC8, CTSW, SLC1A7, P2RX7, TKTL1, KCNJ2, FCAR, CPNE7, GPR35

Column: pcbi.1010761.s009.xlsx-Endo_GEMs-V5623
Genes (21): PSD4, FBN2, TGFBI, DGAT2, MPEG1, DSC3, CHI3L1, CLEC4A, SLC16A6, CARMIL2, ADTRP, TMPRSS11B, CAPN3, S100A12, RASA4, UCN, KIFC2, ZFP82, SH2D1A, LYPD2, CD226

Column: pcbi.1010761.s009.xlsx-Endo_GEMs-V5624
Genes (23): MROH8, FIG4, TNNT1, GEM, CD2, EAF2, ADAMTS5, MSMB, P2RX5, FCRL1, BAMBI, LY6D, SPMIP8, FBP1, CST7, CSTA, INO80B, MRGPRF, STAC3, C1orf54, TNNC2, CCDC30, CD33

Column: pcbi.1010761.s009.xlsx-Endo_GEMs-V5625
Genes (21): ZNF441, KCNN4, PILRA, CXCR5, TRIM14, SOX17, RHOV, ZNF41, TMT1A, OPRL1, MARCO, PPIAL4G, SSX2IP, ST8SIA1, RANBP10, IL36G, KCNE4, MYO7A, C1QB, TRIM59, MMP19

Column: pcbi.1010761.s009.xlsx-Endo_GEMs-V5626
Genes (20): L3MBTL4, WNT2, NMUR1, FXYD7, BLM, S100A2, WHRN, CTSS, PMCH, IL24, ARHGAP11B, HDAC9, ADAM28, MMRN2, CA2, LRRC8B, GPD1L, PKHD1L1, KCNG1, SST

Column: pcbi.1010761.s009.xlsx-Endo_GEMs-V5627
Genes (18): RTKN2, PTPN22, NCF4, HSPB8, CD74, IGFBP2, KIR2DL1, TRAPPC9, MAPDA, SPN, FAM177B, CD86, NR2F1, TMEM182, ASPM, IGIP, HEMK1, MMP13

Column: pcbi.1010761.s009.xlsx-Endo_GEMs-V5628
Genes (20): FBLN1, PRSS8, RNASEL, CCNA2, SOD3, NUSAP1, GPRIN3, EMILIN1, CALML5, TRIM73, HAVCR2, JDP2, FMOD, MAP1A, FNDC1, CRKL, TMPRSS2, RUNX3, GJB6, FTH1

Column: pcbi.1010761.s009.xlsx-Endo_GEMs-V5629
Genes (22): TDRD9, PTGS2, CARNS1, CCDC184, ACTC1, ZBED2, FMO5, ZNF256, TYW1B, SNX22, PRAM1, MSC, MS4A2, STX1A, RTN1, FDXACB1, GSR, TANGO2, FCRL5, AREG, RNASEL, GPRIN3

Column: pcbi.1010761.s009.xlsx-Endo_GEMs-V5630
Genes (22): NFAM1, PGGHG, ZBTB48, ZNF606, FIBIN, CCL3, PRSS27, GOLGA7B, NDOR1, LTC4S, PTAFR, HAS2, SPP1, SH3BGRL2, MRGPRF, PI16, NOXA1, ZNF551, KIR2DL4, SYK, BCAS4, CD40LG

Column: pcbi.1010761.s009.xlsx-Endo_GEMs-V5631
Genes (22): ZNF595, NECTIN4, CD24, EHF, ZNF813, TNFSF4, KIR3DL1, ZNF18, TLR6, CCNB2, GRAMD1B, CRABP2, NBPF15, GPAT3, HPSE, GPR160, JCHAIN, CYSRT1, FAM184A, ZNF700, ANKRD22, EGFL6

Column: pcbi.1010761.s009.xlsx-Endo_GEMs-V5632
Genes (24): ADAP2, CR1, TIGIT, CCL8, PTGDR, PAPPA, SAP25, NLRP3, CKM, GNG8, MAL2, LETM2, ZNF169, SPRR2G, GATA3, CCL11, ZNF839, STATH, MACC1, UCN, RBKS, ZNF317, NFAM1, APCDD1

Column: pcbi.1010761.s009.xlsx-Endo_GEMs-V5633
Genes (21): KCNE3, RGS13, RELL2, ZCWPW1, PLAGL2, BICC1, MS4A2, CYGB, SPRR2F, CLEC4D, GGT1, ISLR, PIP, ZBTB16, CA2, GTF2IRD2B, PAPPA, NTRK2, HAL, FRAT1, FGD2

Column: pcbi.1010761.s009.xlsx-Endo_GEMs-V5634
Genes (16): HRH2, CENPV, DIRAS3, CLDN10, PAK1, CYP3A5, PPIL2, DOCK11, DSG3, KCNMB3, FCGR1A, PRKCB, ADAP2, NCF1, LY86, CD8A

Column: pcbi.1010761.s009.xlsx-Endo_GEMs-V5635
Genes (22): TUBD1, ZNF586, AK5, ACP6, EPB41L3, NFE2, CIDEB, SORT1, SPRR2F, N4BP3, LRRK2, S100B, CAPN12, GDF10, KRT80, EMCN, CLMN, ARHGAP25, TDO2, JDP2, SIT1, C1QB

Column: pcbi.1010761.s009.xlsx-Endo_GEMs-V5636
Genes (24): COL13A1, KRT15, TMEM176A, CRACR2A, ASGR2, FASLG, MLC1, NEU3, LRRN3, IGIP, BORCS5, IKZF4, AKR1C1, SUGCT, TAF1A, TGM1, H4C5, C16orf54, FDXACB1, GPR132, MCTP2, PRKCQ, MMP12, FCGBP

Column: pcbi.1010761.s009.xlsx-Endo_GEMs-V5637
Genes (20): CTSW, CATSPERG, PTX3, CALML5, FAM177B, DGCR6, TMEM200A, KDM5D, SIRPG, GPNMB, RAB11FIP1, KLK6, PITPNM2, CENPV, NOMO3, ZCCHC18, RETN, KLRF1, BASP1, IDNK

Column: pcbi.1010761.s009.xlsx-Endo_GEMs-V5638
Genes (21): AGAP2, AJM1, SPINK6, WDFY4, ANGPTL4, INHBA, SRGAP3, CLDN3, MS4A7, MIGA2, FGD2, CHI3L2, ABTB3, NCAM1, ZNF142, IL11, S100B, PRKAR2B, KCNE1, KLF8, CD163

Column: pcbi.1010761.s009.xlsx-Endo_GEMs-V5639
Genes (26): PRKAR2B, CSF2, PDE6B, LIF, KRT7, FUOM, PILRA, ASPN, PPP1R14A, CCDC184, PLAC8, WFDC1, RFFL, MORN3, HACD1, TGFBR3L, SPN, ZBTB34, GGT1, GCNT4, BLNK, BRD1, KLRC4, CFP, PTCH2, HACD4

Column: pcbi.1010761.s009.xlsx-Endo_GEMs-V5640
Genes (25): MS4A1, HSF4, TYW1B, PRKAB2, SAMD3, NEK8, AXL, PDP2, C10orf95, NMUR1, POSTN, MMAA, PDE3B, UBASH3B, MUCL1, CACNA2D4, ZNF468, KCNN4, SLC25A30, SOBP, NBPF20, TMEM191C, NLRP3, CLDND2, SERPINF1

Column: pcbi.1010761.s009.xlsx-Endo_GEMs-V5641
Genes (22): MS4A1, DENND1C, CD1A, MASP1, TNFRSF11B, CLEC5A, FPR3, TNIK, CXorf65, LRRC15, TESPA1, TIRAP, ACRBP, CCL28, CXCL17, TIGD7, APLNR, PDP2, ATG9B, LUM, ARHGEF26, NEU3

Column: pcbi.1010761.s009.xlsx-Endo_GEMs-V5642
Genes (23): SHISAL2A, DRC12, CCR5, MACC1, CCL17, AMY2B, FOLR3, FAM117B, MBNL3, TKTL1, AK5, PTHLH, FYCO1, LRRC7, PRRT2, LEAP2, PLEKHB1, MAML3, CTLA4, LTA, CLEC4G, DPT, CD244

Column: pcbi.1010761.s009.xlsx-Endo_GEMs-V5643
Genes (24): EOMES, FCN1, CFP, LIPT1, MS4A4A, GZMK, INTS6L, MMP23B, SARM1, CX3CR1, SLC24A4, LCE3D, PLAC8, CRYAB, IVL, CEP128, PLXNC1, ARK2C, ZNF383, PHLPP2, GZMH, ACTG2, SLC25A45, POU5F2

Column: pcbi.1010761.s009.xlsx-Endo_GEMs-V5644
Genes (21): PLA2G2A, HK2, PRKCD, FCRL1, MGST1, NXPH4, PCDH9, CD2, SLC4A8, CD22, RUNX1T1, P2RX5, THEMIS, CTLA4, RLN1, KLF12, LTA, SHTN1, PTN, IFITM10, KLRD1

Column: pcbi.1010761.s009.xlsx-Endo_GEMs-V5645
Genes (20): FOLR2, ZNF829, MT1G, SMOC2, MMP23B, CMTM2, B3GAT1, SOX9, MYL2, SERP2, NCR1, CAMK4, GARIN2, DUSP16, TRAF6, AIF1, SEMA3B, IL33R, RGCC, CLDND2

Column: pcbi.1010761.s009.xlsx-Endo_GEMs-V5646
Genes (23): PRCD, DOCK11, CKM, IL21R, DHRS9, FBLN1, PRAM1, ULK2, AIF1, CD4, KCNE3, PILRA, ZNF461, SH2D1B, CHI3L2, ICOS, HPGD, KRT6C, F8A3, AOAH, ST8SIA1, DHRS3, PDK3

Column: pcbi.1010761.s009.xlsx-Endo_GEMs-V5647
Genes (16): KCNQ1, ZNF646, TIAM1, SIGLEC7, KRT1, DSC2, FBLN2, CRABP2, CCSAP, XYLT1, LRRC15, MAP9, UCN, CCL28, MMP25, LRP3

Column: pcbi.1010761.s009.xlsx-Endo_GEMs-V5648
Genes (23): EGFL6, ZCWPW1, TAF1A, RNASE6, OASL, CXCR6, FAM24B, TMEM244, MNMIP1, AZGP1, RAB11FIP4, MASP1, TSGA10, SLC35E2B, ACTA1, MAGEE1, TNFRSF11B, NHLRC4, KRT80, CFP, FCGR3A, ANKS1B, LRRN3

Column: pcbi.1010761.s009.xlsx-Endo_GEMs-V5649
Genes (20): DNHD1, CXCL5, TMEM200A, PNOC, CXCL6, PLTP, KIFC2, KRT14, GNAO1, SERP2, TMEM244, SEMA3B, B3GAT1, LOXL1, APLN, NUSAP1, RNF122, RNF144B, CD68, CD300C

Column: pcbi.1010761.s009.xlsx-Endo_GEMs-V5650
Genes (25): DEGS2, VSTM1, KCNQ1, SLN, LAX1, RAB12, DTHD1, NCF1, CCDC30, GJB2, IGFBP3, GDPGP1, TMEM182, HDAC9, TAGAP, TMEM86B, BAMBI, APOBEC3D, SDC2, LOXL2, ZNF540, SPMIP4, SECTM1, PTCRA, JHY

Column: pcbi.1010761.s009.xlsx-Endo_GEMs-V5651
Genes (22): C11orf21, CCL18, CD247, KRTDAP, STMN3, CXCR5, ZC2HC1C, IGFL2, ARRDC4, LRRC37A2, WFDC1, VWA5A, CD300E, SPINK5, LY75, PRH1, ADAP2, IKZF2, PBX4, GPR160, CCR7, NACA2

Column: pcbi.1010761.s009.xlsx-Endo_GEMs-V5652
Genes (26): FBXO41, ZAP70, S100B, ZIK1, KRT81, MSR1, P2RY13, RTN1, LGALS3, FXYD2, TNNC1, SYNGAP1, S100A8, MPZL2, PIGA, OASL, NAP1L2, PFKFB4, NUPR1, AMIGO2, ADAM28, SLC16A6, ARHGAP19, LRRK2, NR4A3, GMPR

Column: pcbi.1010761.s009.xlsx-Endo_GEMs-V5653
Genes (16): SCIMP, HAMP, ASB2, CCL7, OLIG1, DAPP1, PLCL2, NAP1L5, TNFSF8, SIRPB2, CD247, RNF39, CCL13, TNNT1, KLRD1, CLEC4D

Column: pcbi.1010761.s009.xlsx-Endo_GEMs-V5654
Genes (23): GZMH, TRAPPC14, CDH11, TOP2A, CD247, ZNF597, SPIB, FXYD7, LRRC37A2, CR1, PLAU, SLC27A2, LILRB4, TMEM154, VMO1, GIPR, NOD2, C5AR1, STAC3, C16orf54, VSTM1, ADGRL2, CD72

Column: pcbi.1010761.s009.xlsx-Endo_GEMs-V5655
Genes (20): FCGR3A, GIMAP5, KIAA1958, OPRL1, KIF13B, ASPN, PLAC9, ADGRE1, ADPRH, C2, EMB, ALG11, PRAM1, TACSTD2, SLC2A14, RNASE6, FCRLB, CABP4, UCN, LY6D

Column: pcbi.1010761.s009.xlsx-Endo_GEMs-V5656
Genes (21): KIR2DL4, KCNJ8, CRCT1, CLDN14, CD7, CLIC5, RAB33A, FBF1, PLEKHB1, IFI44L, NLRC4, ACE, CALHM6, H1-4, NKG7, IL10RA, BRSK1, RAB11FIP4, AGAP9, SLITRK4, FZD3

Column: pcbi.1010761.s009.xlsx-Endo_GEMs-V5657
Genes (19): CDH23, CLEC12A, C16orf54, CEACAM6, COXFA4L3, FXYD7, PLB1, KRT80, FCER1G, CLEC5A, ESR2, KLHL25, CTLA4, FPR3, PRRX1, MAN2A2, ADAM28, LAMP5, CSF2RA

Column: pcbi.1010761.s009.xlsx-Endo_GEMs-V5658
Genes (22): AP1S3, BTLA, SYP, SIRPG, INSL3, CSF3R, KRT19, KLHDC7B, TGFA, C3AR1, CKM, MRPS24, YY2, ZNF14, VNN2, IL17A, CCSAP, BCL2L14, MYBL2, PF4, PAQR6, GCNT4

Column: pcbi.1010761.s009.xlsx-Endo_GEMs-V5659
Genes (25): CLDN4, NLRC3, KLK11, SRGAP3, DGCR6, ZNF567, ALPL, PADI4, PTGDR, TMEM170B, AP1S3, LPL, NBPF19, TTC9, LAT2, FANCA, CCDC191, IFNG, CX3CR1, XCL1, ITGAM, CLEC7A, LMOD3, PTPRS, KCNE1

Column: pcbi.1010761.s009.xlsx-Endo_GEMs-V5660
Genes (22): OLFML2B, KIR3DL2, MACC1, GSTP1, ZSWIM1, C1QA, VIPR1, IL11, SRGN, F8, DNHD1, PAK1, AOAH, IFI44L, NCOA2, AP1S3, ZNF628, NTRK2, KIR3DL1, BICC1, DEFB1, KYNU
